Paper: PMC9630342
Gene lists read by software from the paper's tables and supplementary files (Rummagene). Names were converted to human gene symbols, whatever the organism studied; row order is not kept.

Column: Table_8.docx-0-gene
Caption: 0.05, of which 24 proteins encoded genes consistent with the DEGs we obtained ( **Supplementary Table S8**)  The genes differentially expressed in CD4+ T cells of MS patients without treatment at both mRNA and protein levels  Click here for additional data file
Genes (24): AAK1 AP2A2 ARF6 ATP2A2 ATP6V1A BCKDHB BCL11B CAMK2D CLTC EDC4 FAM114A2 GABPA LIMS1 LTA4H NFKB2 PDIA3 RAD21 SPN TES TPM4 TRIM28 TYMP VCL YWHAG

Column: Table_3.docx-0-up-regulated_target_gene
Caption: up-regulated target genes and 649 down-regulated target genes were obtained ( Figure 2 ; **Supplementary Table S3**)  Detailed target genes obtained from MS patients after the application of Fingolimod or IFN-β according to the type of CD19+ B cells, CD4+ T cells, pDCs and PBMC  Click here for additional data file
Genes (152): ABAT ABLIM3 ACER1 ACVR1B AGBL5 APBA2 AQP10 ARHGAP18 ARL4A ASAP2 ATP11A BCL2L11 BEND2 BICD2 BMF C1orf198 C1orf52 CAPRIN1 CAVIN2 CCNJL CCNY CCR7 CDA CDC14B CHEK1 CHPT1 CLCN3 CLU CMTM4 COG3 CPSF6 CSF2RA CTDSPL CYBRD1 DCTN4 DDX59 DLL1 DNAJC1 DNAJC8 EGF EHD3 EIF1 ELOVL7 ENTPD1 EPB42 F13A1 FAM161A FAM217A FBXL5 FEM1B FHL1 FMO5 FSTL1 FYTTD1 GADD45A GLB1L GNG11 GPR83 GSN GUCY1B1 H1-6 H2BC9 H3C3 H4C11 H4C5 HADHA HDIP1 HMGB3 IFT57 IQCC IRS2 ISG20L2 ITGB5 JOSD1 KAT6B KLHL20 LEPR LTBP1 MAD2L1BP MAP4K3 MBOAT2 MEX3C MFAP3L MGAM MORF4L1 MPP1 MTPAP MXI1 NFE2L3 NFYA NUBPL NXT1 ODC1 PADI4 PAPSS2 PDE5A PDLIM1 PGD PGRMC1 PHF1 PIGA PIK3CB PLA2G12A POLG PPP1R17 PRDM2 PRKAR2B PRNP PTGS1 RAB11FIP1 RAB33B RC3H1 REPS2 RIC1 RNF139 RNF168 RP9 SCFD2 SELENOT SELP SENP5 SFT2D3 SH3BGRL2 SIAH1 SIK1 SLC25A36 SLC35D1 SNAI1 SPARC ST7 SUSD4 TADA1 TAOK2 TFDP2 TFPI TKT TLE4 TMEM40 TMEM45B TNFSF4 TOE1 TPM3 TREML1 TSHZ2 TSPAN33 UBXN2A VEPH1 WBP4 ZC3H15 ZNF292 ZNF711 ZNF814

Column: Table_3.docx-0-down-regulated_target_gene
Genes (619): ABHD13 ABHD15 ABHD2 ACER3 ACIN1 ACOT13 ACSL1 ACTL6B ACTR2 ADCK1 ADCY7 ADNP AFTPH AGAP5 AGFG1 AGO2 AGPS AGTPBP1 AHNAK AKR1A1 ANKIB1 ANKRD50 AP1G1 AP3D1 APOL6 APPL1 ARAP1 ARF1 ARF3 ARF6 ARFGEF2 ARHGAP26 ARHGAP31 ARHGDIA ARHGEF2 ARID1A ARL8B ARPC2 ARSB ATAD2B ATG16L2 ATG7 ATL3 ATP1B3 ATP2A2 ATP2B4 ATP6V1A ATP6V1C1 ATXN1 AUH AUP1 B4GALT5 BAG4 BCL10 BCL6 BICD2 BLOC1S6 BMPR2 BNIP2 BNIP3L BRD2 BTN2A1 BTN3A3 C9orf72 CA2 CACUL1 CALM2 CAMK2D CAPN2 CAPRIN1 CAPZA1 CARS1 CCDC18 CCDC6 CCNK CCNT2 CCSAP CD164 CD180 CD33 CD38 CD74 CDC50A CDC73 CDCA7 CDK19 CDK8 CHD1 CHML CHMP4B CHMP5 CHP1 CHST10 CHST12 CHSY1 CIAO1 CKAP2 CKS2 CLDN23 CLIP4 CLTC CLTRN CMC1 CMIP COG4 COG5 CORO1C COX15 COX5A CPD CPNE8 CPOX CPPED1 CPT1A CREB1 CSF2RB CSK CSPP1 CTDNEP1 CTNNA1 CTNND1 CUL5 CYBC1 DARS2 DCAF7 DCBLD1 DCTN2 DCUN1D2 DDX60 DDX60L DEDD DENND6A DEPDC5 DHX15 DHX36 DHX58 DIAPH1 DIAPH2 DLST DNAJC16 DNM1L DNM2 DOCK2 DOCK7 DSN1 DSTN DUSP10 DUSP9 EEIG2 EFCAB14 EFHD2 EFNA1 EIF3M EIF4EBP2 EIF4G2 EIF4G3 ELF4 ELMO1 EML4 EPM2AIP1 ERN1 ERP44 ETV3 ETV6 EVI2B EXOC1 EXOC5 F11R FAM120A FAM135A FAM174C FAM91A1 FAR1 FARSA FASTKD1 FBXL20 FBXO30 FBXO34 FBXO9 FCHO2 FGD6 FGL2 FGR FIG4 FLT3 FMNL1 FMR1 FOXN3 FRY FTH1 FUCA2 G2E3 GALNT1 GALNT10 GCLC GMFB GMPS GNAI2 GNAI3 GNB4 GNL3L GNLY GNPAT GNS GOLGA1 GOLPH3 GOLT1B GPBP1L1 GPR137B GPR34 GPR52 GPR65 GTF2A1 GUSB HAPSTR1 HERC4 HERC6 HEXIM1 HGH1 HIRIP3 HM13 HNRNPA2B1 HNRNPD HNRNPR HOOK3 HSP90B1 IAH1 IFI16 IFI44L IFNAR1 IGF2R IGFBP1 INO80 INPP5D INPPL1 INTS6L IPMK IPO11 IPO7 IQCB1 IQGAP1 IRF1 IRF7 ITGA4 ITGA5 ITGAM ITM2B ITPK1 ITSN2 JAZF1 KANSL1L KCNRG KCTD12 KHDRBS1 KIAA0040 KIF1B KIF5B KLHL18 KMO KMT2D KPNA3 KPNA4 KPNA6 KPNB1 KRCC1 KSR1 KYNU LACTB LAMP2 LAMP3 LATS2 LCE2B LCORL LCP2 LIMD1 LIMS1 LMBRD1 LPCAT1 LPCAT2 LPXN LRCH1 LRRC58 LRRK2 LTA4H LTB4R LYSMD3 LYST LYZ LZIC MACF1 MANEA MAP1LC3B MAP2K4 MAP2K5 MAP3K1 MAP3K2 MAP4K3 MAP4K5 MARCKS MARK3 MAT2A MBD4 MBNL2 MBOAT1 MCOLN1 MED13L MED21 MEF2A MEF2C MEGF9 MICAL2 MIS18BP1 MKLN1 MOSPD2 MRPS25 MSH3 MTMR10 MTMR14 MTMR9 MX2 MXD1 MYCBP2 MYCL MYD88 MYH9 MYO1F MYO9B NAA50 NADSYN1 NAPB NBPF10 NBPF9 NCEH1 NCOA1 NCOA3 NCOR1 NFATC2IP NFE2L3 NHLRC2 NHLRC3 NHSL2 NIPBL NOMO2 NOTCH2 NPEPPS NPIPB11 NPIPB3 NPIPB5 NRP1 NSUN2 NUFIP2 NUP62 NUS1 OGDH ORMDL1 OTUD4 PAK1 PAK2 PAPOLA PARP12 PARP14 PCCA PCGF3 PDE8A PDIA3 PDP1 PFDN1 PHACTR4 PHF11 PHF12 PHIP PHTF2 PI4KA PID1 PIEZO1 PIGB PIGF PIK3CG PLAA PLEKHA3 PLEKHM1 PLXDC2 POLH POLR2A POLR2E POLR3G PPID PPM1D PPM1M PPP2R5A PPP2R5E PPP3R1 PPTC7 PRDM1 PRDM2 PRDM4 PREX1 PRKACA PRKCB PRKX PRR11 PSEN1 PTEN PTGDS PTP4A2 PTPN22 PURB PXN QKI RAB10 RAB11A RAB11FIP2 RAB12 RAB14 RAB18 RAB22A RAB29 RAB2A RAB6A RAB7A RAP1B RAP1GAP2 RAP2A RAPGEF1 RASA1 RB1 RBBP4 RBM12B RDX REEP3 RFFL RHOG RHOQ RIPK3 RMDN1 RNF103 RNF11 RNF13 RPS6KA1 RPS6KA3 RRAGC RYBP SACM1L SCAF8 SCAMP1 SCARB2 SCIN SCNM1 SCYL2 SEC23A SEC23IP SEC24D SECTM1 SERP1 SERPINB8 SFT2D2 SGK3 SGPP1 SH2B3 SIGLEC14 SIN3B SKAP2 SLAIN2 SLC15A2 SLC25A40 SLC30A1 SLC30A9 SLC31A1 SLC35A3 SLC35A5 SLC35F5 SLC35F6 SLC39A11 SLC43A2 SLC9A9 SLCO3A1 SLK SMAD5 SMAP2 SMARCC1 SMC1A SMIM14 SMIM7 SMN1 SMNDC1 SNTG1 SNX18 SNX29 SNX3 SOS2 SP1 SP100 SPATA6 SPCS3 SPEN SPPL2A SPTSSA SPTY2D1 SRCAP SRP72 SRSF1 SRSF4 SSH2 SSR1 ST8SIA4 STAU1 STIMATE STK10 STRAP STRN STX12 STX5 STX7 STXBP3 SYN2 TACC1 TAOK1 TAS2R19 TBC1D2 TBCE TDRD7 TENT5D TET2 TGFB1 THOC2 THTPA TINF2 TIPE1 TLK2 TLN1 TM9SF1 TM9SF2 TMEM138 TMEM154 TMEM164 TMEM167A TMEM168 TMEM170B TMEM43 TMEM65 TMEM86A TMEM87A TMUB2 TMX3 TNFSF13B TNKS2 TNPO1 TOR1B TOX TP53 TPM4 TRAF7 TRIM14 TRIM24 TRIM25 TRIM37 TRIM69 TRIP12 TRIQK TTC7A TTL TTLL3 TUG1 TVP23C TXN TXNDC15 TYMP TYW5 UBASH3B UBE2A UBE2B UBE2D1 UBE2E2 UBE2K UBE2R2 UBE3A UBP1 UBXN11 UBXN2B UBXN4 UNC93B1 USP18 USP34 USP38 UTRN VCAN VCL VCPIP1 VPS13D VPS41 VPS8 WASL WDFY1 WDFY2 WDR33 WDR44 WSB1 XYLT1 YTHDF1 YWHAB YWHAG YWHAH YWHAQ YY1 ZBTB33 ZBTB34 ZC2HC1A ZFC3H1 ZFP36L2 ZFX ZFYVE16 ZMPSTE24 ZNF326 ZNF706 ZNF713 ZNFX1 ZNRF2 ZSCAN9 ZSWIM6
